Paper: PMC8140103
Gene lists read by software from the paper's tables and supplementary files (Rummagene). Names were converted to human gene symbols, whatever the organism studied; row order is not kept.

Column: 42003_2021_2123_MOESM4_ESM.xlsx-SO_ALL-X
Caption: Having established that both SIPS and TRF**2**  Supplementary Data 2
Genes (759): SKA3 RHBDD2 ESPL1 XRCC1 ACYP2 HLA-E ZGRF1 ABLIM1 POLA2 PLOD2 PKMYT1 NGEF DONSON ZSCAN18 HYLS1 MMP24 SMC2 POLD1 KNTC1 AURKB COLEC12 AHCYL2 ESCO2 RFC2 FBL KIF4A ASF1B MSH6 MSH2 CDC20 ITFG1 PIGZ PASK UBE2C ORC6 DPP4 LIN9 NUDT1 ANGPTL4 SGO2 AMPD3 ABHD4 CREBRF TNFRSF11B FANCE MFSD6 NIPAL3 SLC46A3 PRC1 DTNA FANCI SELENOM SMC3 NUCKS1 NCAPH2 ITPR1 SRSF3 STXBP2 SNRPD1 SLC22A3 ADAM23 CENPI SERPINI1 RCAN1 RUNX2 NCAPD2 RRM2B BARD1 PGRMC2 DARS2 RHNO1 RAB8B BORA PSRC1 LRRCC1 DCPS CYFIP2 STS GINS4 TUBB4B GEN1 H2BC4 F8 RNF26 KIFC1 DLGAP5 RNASEH2A ATP6V0A1 FIGNL1 RETSAT HAUS5 PAICS YPEL5 DEPTOR CKAP2L SLC25A23 CDH10 DNMT1 H2AX TOP2A CIT CKS1B CDKN2B UBE2T MYEF2 ANKRD46 CDT1 HNRNPF CD82 H2BC21 POLE SPAG5 C9orf40 SLC67A1 BCL7C MKI67 ERCC6L ALMS1 PLXNB1 HIRIP3 MIS18A EML4 PFKFB4 LZTS3 SCG5 NEFL DCAF15 WDR62 SACK1H PSMC3IP CHTF18 POC1A FMOD SMARCB1 RBL1 CXCL12 CYB5R1 DRAM1 LY96 TENM2 POLE2 PCOLCE TELO2 MASTL FOXO4 CENPE NHSL1 LMNB1 SOD3 GAS2L3 PSIP1 IQGAP3 ARPIN FBXO5 RBM12 NEK2 SDC1 NFASC CCDC69 TEAD4 SYNGR1 INCENP TTF2 SAE1 JMY SFRP4 SAMD4A RPL22L1 NID1 NCAPH PARP1 TWIST2 ENPP4 EZR ASAH1 NUDT21 ADGRD1 KIF20A NACAD MTHFD1 PRPS2 GNPTG MCM3 H2BC12 FUS ANP32E CCNF PTHLH SACK1D ORMDL3 ABCA8 RRM2 TROAP HELLS STMN1 EXOSC10 SLF1 ILF3 CYP26B1 ARL6IP1 TNC MAZ LIG1 SPDL1 PIK3IP1 GPSM2 TMTC1 IPO9 MELK SUV39H1 RFC5 SH3BGRL2 HAUS8 IDUA TYMS HNRNPA1 CIP2A IFNGR1 LMCD1 ARHGEF25 TAF9B TRA2B MYO1D CLCA2 TMEM106C PDIA5 CSE1L DTYMK SARAF MYO19 MXI1 CEP78 SKA2 ARHGAP11A GLRX L1CAM PIP4K2C TIMELESS SLC46A1 CCNB1 FBXO32 H2AC6 PLIN2 CPQ RRM1 GALNT5 GINS3 PLK1 HPRT1 MCM8 HNRNPDL BRCA2 SUV39H2 CEP55 CDCA4 SGO1 PDK2 C4orf46 RABL6 TPX2 PLK4 ABCA3 HYI ARHGAP33 CACYBP TEX30 CCNE2 CDCA2 ABAT SNRPA CDK2 ITGA7 LAMA3 ABCA7 HMGB3 NEFM DNAJC6 WFS1 C11orf96 AK4 SYNE2 MMP15 IQSEC2 DNAJC9 SRSF1 SSRP1 LAMB3 RAD51AP1 ANKRD29 BRIP1 SPIN4 GJC1 SMC1A TICRR APOBEC3B GPD2 STIL PAQR4 MCM4 IGIP PRR11 TFDP1 TRIP13 DOT1L KIF18B RECK MMS22L SVEP1 RFWD3 BGN GADD45A GMNN SLC25A40 MR1 ATAD2 CTXN1 POLQ EPB41 SRRT UHRF1 GGH JPT2 POP1 FANCC HSPB8 PLA2G15 SLFN11 KIF23 USP1 FAXDC2 SYNGR2 WDHD1 IFI6 CSMD2 GINS1 NPPB TCF19 EZH2 IGFBP2 ASPM KIF15 RND3 TRIM28 VPS41 DNA2 RFC3 H2AZ2 HMGA1 NEMP1 NUP205 FAM111A ABCA9 SCG2 LYNX1 HNRNPM CDC45 VRK1 LMNB2 CENPO PHF19 SNRPB CDC6 MCM7 DHFR IL32 SORT1 CLSPN ILF2 TMPO DSN1 DEK CALB2 RACGAP1 HNRNPA3 PTGES DNAJB4 CENPU CRYAB RECQL4 GCH1 E2F7 UBR7 C18orf54 STK24 AEBP1 DNASE2 CDC25B DEPDC1 MCM5 EIF2AK3 PODN SANBR GNB4 MZT1 CEP192 GAS6 CCDC18 PBX1 ASS1 FZD7 SLC19A1 AURKA BCL2L12 EXOSC9 MCMBP TTK CEP152 BUB1B FAM162A QPCTL KIAA0319L KIF2C PCSK5 TACC3 HNRNPA2B1 SCLT1 PRDM8 CDKN2C SRSF2 CNTRL DYNC2I2 GPC4 ORAI3 HAUS1 PARPBP OXCT1 LEPR CRIP2 H2BC5 RRAD EFHD2 CHST7 ZNF367 PFAS TPCN1 NRM KHSRP EMP2 GAS1 OLFML3 FANCD2 OSTM1 FNDC1 SYNJ2 NUF2 NPM3 NCAPG OLFML2B CDCA5 NPTXR EMC7 DHRS7 RGS5 POLE3 PODXL2 IDH2 BLM KCNAB2 BAMBI KANK1 CHST12 PCNA ACD CPA4 CENPH CTSF ECT2 SLC6A8 RFC4 TMEM59 MAD2L1 CCN3 SMC4 CDKN3 KIF22 SPC25 CCDC88A CCNA2 NDC1 TK1 XRCC3 RAB6B CLN5 DIPK1A HJURP EPDR1 FEN1 DAZAP1 ULBP2 KNL1 RMI1 RHOQ CLN8 MFAP3L ZNF432 POLD3 FAM110B C3 CHAF1A PON2 KIF24 YPEL2 SLC22A23 NUP155 SLC43A2 CDK4 ATP6V0E1 EPAS1 TUBA1B ANLN RAD21 DMPK PPFIA4 CDC25C SLC39A8 LRR1 NSD2 ANPEP FANCM SQSTM1 MMP16 MGME1 FOXM1 GINS2 CYSTM1 TGFB1I1 CENPQ SSX2IP DCK CENPA DCLRE1B DLGAP1 POLA1 CDCA8 LRFN5 WNT5B CDKN2A C5orf34 SF3B3 ERO1B FRMD4A PIMREG SEC11C ADM C8orf88 MTBP PSG5 LBR NUP85 G2E3 NUP88 PRIM1 AMIGO1 CTDSPL2 MATN2 BRCA1 MCM10 ZWINT CENPW NCAPD3 CTSO ZNF219 RDH10 AGPAT5 SLC17A5 CDKN1A HNRNPD NCSTN HMMR FBLN1 HMGN2 BIRC5 COL8A1 TONSL CEP128 FANCA TMEM45A CYB5D2 UTP20 MYBL2 C1QTNF1 EXOSC2 LIPH ARMH4 KIF14 CPNE2 SYTL2 TCF7 WDR76 ALYREF PIGV RANBP1 KPNA2 NASP FTH1 SHMT1 ABCC3 ADGRF4 PBK FH HNRNPR CACHD1 H3-3B NMB BMAL2 SET PLBD2 NUP62 CKAP2 PWWP2B QSER1 LYN TMEM63B SKA1 ACTL6A TOPBP1 ADGRB2 GPR155 E2F1 TMEM178B ZNF470 CDK1 ARHGAP19 CCNB2 FOSL1 PANX2 YES1 CBX5 GMPS CENPF ANP32B LSM2 GDF15 MYBL1 FUCA1 DDX39A CCND2 BHLHE41 NRAS NUP188 CPE BUB1 CHEK1 KIF18A NUSAP1 DDIAS VTN CACNA2D1 ATAD5 PDGFRL NATD1 HGF ODF2 TM2D1 AHR GALNT18 PNRC1 OGFRL1 USP13 EXO1 PKIA DBF4 CHI3L2 SFPQ FKBP5 KNSTRN NUP107 ZWILCH MCM6 DCAKD HMGB1 PLEKHG2 KIF11 CENPK TP53INP1 CNOT9 SRSF7 CLU SMC6 IGSF8 CPAP KLHL24 CCHCR1 RBMX RAD51 UBE2S MELTF CEBPD GRIA3 LACTB B4GALT1 FAM111B SHCBP1 SMCHD1 SEPHS1 DBF4B NCAPG2 TRIM59 PTMS GPX3 MCM2 SMO NUP50 SSTR1 EXOSC8 CDCA3 FANCG STRA6 PLTP PODXL POGLUT3 EWSR1 CDC7 H2AZ1 NRGN CREG1 CHAF1B ZDHHC1 SACS DIAPH3 FIRRM NDE1 NDC80 USP53 NFE2L3 SLC41A2 RFX8 H1-2 CKS2 DTL CENPN MICA ICAM1 CALCOCO1 ITGA6 GABBR2 MIS18BP1 ADGRL1 CENPP TNFRSF10C TEDC1 GTSE1 DDR1 CDC25A MDC1 KIF20B TREM1 SIL1 PTMA HNRNPH1 HMGB2 PCDHGA4 PTTG1 DDX11 ARRDC4 ORC1 SLC8A1 CA12 UGDH

Column: 42003_2021_2123_MOESM4_ESM.xlsx-SO_ALL-GeneName; 42003_2021_2123_MOESM3_ESM.xlsx-Heatmap-GeneName
Caption: Having established that both SIPS and TRF**2**  Supplementary Data 2
Genes (759): SHMT1 STXBP2 CHAF1A CLN8 C8orf88 RACGAP1 DAZAP1 CENPU CDK1 DONSON ABCA9 OLFML3 QPCTL SRSF7 DCPS TEDC1 MFAP3L TACC3 HNRNPM H2BC12 HJURP RBM12 MMP16 FBLN1 SAMD4A TFDP1 LIN9 CCNA2 SANBR SYNGR1 MTHFD1 PDGFRL IDUA CDKN2C RRM2B TMEM106C C18orf54 LMNB2 FAM110B NMB IDH2 SCG2 GINS3 MKI67 F8 ERO1B NGEF PDK2 SSTR1 NPM3 SHCBP1 CKAP2L L1CAM MR1 PNRC1 GTSE1 RGS5 MYO1D MFSD6 RHBDD2 MXI1 LIG1 UTP20 NUP107 ERCC6L XRCC1 TM2D1 CBX5 CHTF18 C4orf46 ODF2 EIF2AK3 GAS1 XRCC3 NCAPG TRIM59 PCNA KNSTRN SH3BGRL2 SACK1H TTF2 FOSL1 HAUS5 DEK MYBL2 CIT DNAJC9 NRGN SARAF FANCM POLA1 KHSRP PAQR4 CTXN1 H2AZ1 PTMA POC1A EPB41 RAD21 ADGRF4 TRIP13 FANCG TYMS GCH1 CENPI PANX2 SEC11C SLC8A1 NUCKS1 SMO ORC6 ALMS1 AMPD3 ARHGAP19 SYNE2 HYLS1 KIFC1 CREBRF PTHLH CDC25B NUP50 CCND2 JPT2 MMP24 HMGB3 ARMH4 CYP26B1 CENPF VRK1 PLIN2 PKMYT1 CDKN2A YPEL5 PASK SOD2 MZT1 GRIA3 NCAPH2 RETSAT MELK CDT1 POLA2 PSMC3IP CD82 RHOQ B4GALT1 RUNX2 CENPO BRIP1 LACTB TAF9B TUBB4B GNB4 FRMD4A ACD AHCYL2 EFHD2 FAM162A DARS2 NCAPG2 RFX8 CYB5D2 ASPM EML4 DYNC2I2 MSH6 BORA WNT5B GALNT18 CRIP2 PTMS NCAPH ZNF367 ARL6IP1 POLD3 ABCC3 ABCA3 DNAJC6 SDC1 NRAS ANLN RFWD3 KLHL24 SQSTM1 CCDC18 LZTS3 CLN5 KIF11 C3 ASS1 MCM4 DLGAP1 BRCA2 SLC43A2 ASF1B SLC19A1 PLXNB1 PBK SGO2 KNL1 CTSO TNC TRA2B PBX1 SLFN11 ABCA7 HLA-E USP53 PRR11 RBL1 KIF14 SFPQ FANCE SIL1 PODXL RBMX GGH DMPK MYBL1 SF3B3 PLA2G15 CHEK1 RMI1 DTNA CCHCR1 MCMBP DIPK1A TMEM59 ENPP4 ARPIN POLE2 SLC22A23 PIGV HMGB1 NCAPD3 NUP205 ANKRD29 RFC5 MMP15 HPRT1 FNDC1 SMCHD1 CDC45 ZSCAN18 TUBA1B PRIM1 NEFM HNRNPA3 DHFR BARD1 SYTL2 PLBD2 RCAN1 GNPTG BRCA1 GABBR2 CCDC69 FANCC SORT1 NEFL SOD3 CCNB1 TONSL SLC46A3 FAM111B DCAKD ARHGAP33 CDCA8 FANCI IFI6 POLE3 FAXDC2 NUDT21 TOP2A NFE2L3 NID1 TOPBP1 NUP88 LBR HNRNPH1 KPNA2 MCM8 KIF22 ASAH1 ECT2 CRYAB ANP32E PLTP ULBP2 MYO19 ATP6V0A1 LEPR SUV39H2 ZWINT MIS18A RAB8B HAUS1 DSN1 MSH2 G2E3 AK4 CDH10 EXOSC9 HAUS8 NATD1 RAD51 TTK TCF7 MYEF2 RFC3 TROAP STRA6 PFKFB4 E2F7 LRFN5 HMGN2 TMTC1 H3-3B EPDR1 RRAD NIPAL3 ANPEP MIS18BP1 CCNF SLC22A3 RRM2 SNRPB SSRP1 PHF19 DTYMK DBF4B ESCO2 GMNN NUP85 RECQL4 CIP2A FEN1 HNRNPDL TP53INP1 WFS1 TMEM63B SAE1 TMEM178B CDKN3 RDH10 EWSR1 CTSF HGF CPAP TNFRSF11B DHRS7 ILF3 ZNF219 ICAM1 CYSTM1 ORC1 SLF1 PTGES DEPDC1 TGFB1I1 SMARCB1 NCAPD2 RRM1 CENPQ TWIST2 UHRF1 CHST7 FKBP5 HNRNPD ESPL1 PIMREG LRR1 KCNAB2 GPR155 C1QTNF1 CLU IL32 SLC39A8 ANP32B CNTRL ABHD4 TELO2 PLK1 RPL22L1 KANK1 UGDH CDC6 SRSF3 CENPE COL8A1 DOT1L ORMDL3 FAM111A CHST12 UBR7 HELLS GMPS HSPB8 PLOD2 ADM HNRNPR STMN1 UBE2S MTBP ADAM23 GINS1 CYFIP2 SMC1A IGFBP2 RFC2 SVEP1 SPAG5 BMAL2 EXOSC10 DCLRE1B BIRC5 NCSTN JMY CACHD1 OXCT1 SELENOM KIF2C LAMB3 LRRCC1 BLM IQSEC2 E2F1 LSM2 BGN LMNB1 RANBP1 SLC17A5 H2AC6 EXO1 COLEC12 MCM2 SYNGR2 DBF4 C9orf40 H2BC21 KIF15 NRM DLGAP5 CEBPD MCM7 SPDL1 CPE EMC7 CEP192 ADGRL1 MAZ CALB2 GINS4 PIK3IP1 HYI DIAPH3 CDCA4 SGO1 RND3 KIF18B APOBEC3B PCSK5 C5orf34 NUSAP1 GADD45A FBL GAS6 CENPP FIRRM MATN2 HIRIP3 FOXO4 DNA2 UBE2C PKIA TEX30 CEP152 PRDM8 EZH2 FBXO32 H2AX SLC41A2 STIL DNASE2 BCL2L12 ZNF470 KIF24 POGLUT3 CKS1B WDHD1 PWWP2B LIPH NUP155 IQGAP3 RAD51AP1 AEBP1 PLEKHG2 SKA3 GINS2 GLRX SLC46A1 TREM1 RNASEH2A NUP188 CDCA2 IPO9 MCM6 DCAF15 CTDSPL2 NACAD SPC25 KNTC1 KIF23 SLC25A23 DNAJB4 FBXO5 ARRDC4 YPEL2 CHAF1B EMP2 SERPINI1 CREG1 SPIN4 EZR KIF20B ACTL6A KIF4A BHLHE41 USP13 HMGB2 IFNGR1 TCF19 BAMBI ABAT NDC1 DDX39A ZGRF1 BUB1 ZDHHC1 OLFML2B CPQ SEPHS1 RABL6 CA12 PRC1 RECK PAICS ARHGEF25 ITPR1 ALYREF SET ADGRB2 CEP55 GPSM2 NASP GPD2 ANKRD46 HNRNPA2B1 VTN KIAA0319L PTTG1 PARP1 DDIAS STK24 LYN GAS2L3 SCLT1 DDX11 TMPO SCG5 CENPK CEP78 CYB5R1 ABCA8 C11orf96 RFLNA PSG5 LYNX1 ITGA6 CDK4 FMOD EXOSC8 PRPS2 PCDHGA4 TICRR CSMD2 STS FH SLC67A1 WDR76 YES1 POP1 CDKN2B PLK4 IGSF8 CENPW CCNB2 GEN1 LY96 CPA4 FANCD2 SYNJ2 H2AZ2 AHR DTL ITGA7 MCM5 SKA2 CDC20 DCK TENM2 CDC25A GALNT5 PCOLCE SACS ATP6V0E1 PODN CCDC88A BCL7C PGRMC2 NPPB CNOT9 ATAD5 HNRNPA1 GDF15 NSD2 USP1 CLSPN CLCA2 CPNE2 PARPBP TEAD4 ITFG1 NEMP1 MMS22L HMMR CEP128 FOXM1 PFAS CENPA SSX2IP SLC25A40 CENPN CSE1L KIF20A SNRPA MDC1 TPCN1 FUS GJC1 GPX3 WDR62 RFC4 FZD7 LAMA3 CDCA5 CDKN1A ORAI3 BUB1B SMC3 HNRNPF NUF2 NDE1 TRIM28 CHI3L2 FUCA1 TK1 SKA1 LMCD1 MELTF NEK2 MASTL DEPTOR FTH1 SUV39H1 ANGPTL4 AGPAT5 TMEM45A RAB6B CDC7 SMC2 MICA DRAM1 EXOSC2 RHNO1 SNRPD1 CACNA2D1 CDCA3 DNMT1 DDR1 RNF26 SMC6 ZNF432 SRRT ACYP2 POLE ILF2 MGME1 AURKB AURKA PSRC1 IGIP GPC4 NUP62 TIMELESS NHSL1 TPX2 EPAS1 PDIA5 H2BC5 MCM3 FIGNL1 CALCOCO1 VPS41 CKS2 AMIGO1 HMGA1 INCENP NFASC MCM10 OSTM1 PIP4K2C OGFRL1 CACYBP SRSF1 PODXL2 DPP4 CDK2 FANCA H1-2 CXCL12 SMC4 ADGRD1 POLQ CCNE2 ZWILCH SACK1D TNFRSF10C ARHGAP11A SFRP4 PON2 PPFIA4 SLC6A8 KIF18A CENPH QSER1 SRSF2 PSIP1 UBE2T NDC80 NUDT1 ABLIM1 PIGZ CKAP2 NPTXR MAD2L1 POLD1 ATAD2 CDC25C

Column: 42003_2021_2123_MOESM5_ESM.xlsx-Fig_4e_-Cytokines-Unnamed_0; 42003_2021_2123_MOESM5_ESM.xlsx-Suppl_Fig3c-Unnamed_0
Caption: Supplementary Data 3
Genes (8): CXCL8 IL6 IFIT1 IRF3 CCL20 CXCL10 CCL2 IRF7
